Paper: PMC11288954
Source: Rummagene, which extracts columns of genes from supplementary tables. Genes are given as human symbols even where the study used another organism, and not in the table's order.

Column: DataSheet_1.docx-2-Symbol
Genes (40): NFKB1, PIK3CA, SMAD3, FGF2, CXCL12, LIF, HIF1A, MMP9, TGFB1, AKT1, JAK2, HSP90AA1, TNF, IL10, EGFR, TP53, MMP2, SMAD4, CTNNB1, FN1, RAC1, VEGFA, PTK2, CXCR4, IL6, MAPK1, HGF, ESR1, STAT3, PTPN11, ITGB3, ITGB1, HDAC1, MAPK8, MAPK3, MAPK14, SDC1, CCL5, FOS, IL1B

Column: DataSheet_1.docx-2-Symbol_1
Genes (40): CXCL1, SP1, CXCL10, FOXO3, CSF2, TLR4, CASP3, CREB1, CCL2, PPARGC1A, IL1A, CD44, MYD88, OSM, PPARG, LRP1, IL18, APP, IL17A, EDN1, KDR, FOXO1, ITGB2, IL4, MET, SDC4, MAP2K1, PPARA, MMP1, IGF1, NR3C1, MMP3, DCN, CASP8, SMAD2, CXCL8, AR, CHUK, SIRT1, CDKN1A

Column: DataSheet_1.docx-2-Symbol_2
Genes (40): EZH2, CCND1, IL17F, TLR2, BCL2L1, LEP, CCL11, CXCL2, BDNF, SOCS3, HSPA4, HMGB1, PTPN1, PTEN, CCR5, IL2RB, PTK2B, VCAM1, ENG, NCOR2, BECN1, SAA1, TNFRSF1A, PLAUR, PIK3CB, CSF3, TIMP1, THBS1, TGFB3, CCL20, NFKBIA, MTOR, HSPA5, MDM2, ITGAM, NGF, APOA1, COL1A2, CCL22, LCN2

Column: DataSheet_1.docx-2-Symbol_3
Genes (40): CDK1, TGFBR2, ITGA2, IL6ST, IL6R, MAP3K5, CXCR2, MMP7, YAP1, PTGS2, CCR3, FAS, CD40, APOE, PLAU, NOS2, SMAD1, ITGA6, BCL2, TEK, FGFR1, SOD1, COL3A1, TNFRSF1B, ANGPT1, PRKAR1A, MAPK10, CDKN2A, IFNG, MAPT, TGFB2, SERPINE1, DUSP1, E2F1, DNMT1, HSPA1A, COL1A1, FGFR3, CDH2, TGFBR1

Column: DataSheet_1.docx-2-Symbol_4
Genes (39): CALR, PRKAB1, LEPR, AGTR2, CAT, LPAR3, BSG, BGN, SOD2, SOCS1, EGR1, CXCR3, VWF, FLT1, CCN2, FGF23, PARP1, PRKAA1, SERPINC1, SPP1, VIM, TXN, CD14, CASP1, IGFBP3, PCNA, PIK3CG, NLRP3, LGALS3, ICAM1, CASP7, ADRB2, KNG1, CCR2, S100B, AGER, ALOX5, ADAM17, TNFSF10

Column: DataSheet_1.docx-5-Gene_ID
Genes (318): RNF144B, CSF3R, RAB31, CLEC7A, TYROBP, TIMP2, MMP9, CPD, ZNF260, FFAR2, TNFAIP3, LIF, C10orf143, HAUS3, DNMBP, GEMIN5, VCAN, CSF1R, P2RY13, CFP, DEFA1, SPARCL1, PPIF, CD1D, CXCL2, ZNF420, ADGRE2, BCL3, GABARAPL1, ZFP3, CCL3, SLC15A3, LILRB3, RBP7, RPS4Y1, FCGR3B, CD55, GADD45B, GCSAM, IL1R2, BRD3OS, GLUL, CSTA, CLEC4A, FCGR1A, NRGN, CREB5, IL1RN, TNF, CCR5, JUN, PLA2G7, CD14, SERPINA1, ZNF185, TP53BP2, AMPD2, NFKBIA, RNF175, ADIPOR1, LRRK2, CMTM2, GLT1D1, IRAK3, GNA15, THBS1, KLF10, CYP4F3, PILRA, ARHGEF40, SYTL3, DUSP6, MGAM, POP5, MGP, TMEM176A, PRSS35, CPVL, RASGEF1B, NR4A3, SERPINB2, LRG1, FGL2, PLEK, FOLR3, TUBB2A, CEBPB, IFI30, LEO1, RNASE2, CCRL2, SAT1, ZNF792, EREG, ITLN1, GPR84, LGALS2, OGN, IFNGR1, LILRB2, MPEG1, TLR8, PTAFR, DUSP4, FGR, CSRNP1, FOSL2, ALDH2, FOSB, EGR3, JDP2, NR4A2, ZEB2, GIMAP1-GIMAP5, CXCL8, PYGL, QPCT, IER5, NAMPT, AIF1, RGS1, SECTM1, NLRP3, KCNJ2, CCL20, CLEC1A, SIGLEC5, SGK1, MXD1, CDA, EDN1, ZNF189, S100P, FCN1, APOBEC3A, KDM5D, EPAS1, CXCL3, UTY, NOG, CD163, EOMES, MS4A6A, G0S2, SULF2, ADM, PTGS2, PELI1, PDZD8, KLF4, VSIG1, MNDA, TP53INP2, THBD, FURIN, DDX3Y, MBOAT2, EPB41L3, LILRA2, BCL2A1, IL1B, EFEMP1, RELT, SLC7A7, PTX3, GIN1, ZFP36, TLR2, HAL, ARL5B, ITPRIP, SLC7A5, BTLA, IER3, FPR2, RPH3A, GCA, S100A8, GIMAP8, GZMA, GIMAP7, BCL6, CSF2RB, PAQR8, CEBPD, GAB2, DENND2D, ADGRG3, VNN2, RTN1, PLAUR, SAMSN1, CXCL1, FTH1, MAP3K8, C5AR1, RLF, CCL4, PTGDR, FN1, PPP1R15A, C9orf72, LY96, TREM1, ACKR3, GASK1B, GIMAP4, TIPE2, DDIT3, MAFB, B3GALT2, CDKN1A, CCL14, SLC11A1, METRNL, FCGR2A, RAB32, KCTD12, PLBD1, TM6SF1, DMXL2, SLC2A14, CD93, ANXA3, GIMAP1, CD300LF, MPP1, MARCKS, TNFAIP2, SRGN, ALDH1A1, TNFAIP6, BST1, AMIGO2, PFKFB3, MAFF, CLEC4D, DOCK4, ETS2, TMCC3, MEST, IL13RA1, DYSF, GADD45A, S100A9, SHTN1, SLC2A3, USP9Y, LYZ, CLEC4E, GIMAP6, CD33, S100A12, SULF1, LYN, TMEM60, H2BC21, PDE4B, BCL10, PPBP, SLC31A2, PHACTR1, CD36, COXFA4L3, ZNF331, SLC22A4, CYRIA, ICAM1, IRS2, HCAR3, FCER1G, TLR4, NFIL3, FPR1, AQP9, IL23R, HMG20A, CD302, CXCL16, NCF2, PMAIP1, ZFY, CD83, CLEC12A, LPCAT2, DUSP1, CHI3L1, TRIB1, ARRDC4, MCEMP1, SKIL, VNN1, SIRPA, RAD54B, WDFY3, CISH, GJA1, MME, GZMK, ACSL1, DOCK5, EGR1, ZNF786, NFKBIZ, ELOVL4, TULP2, RGS2, LILRA5, FOS, CRTAM, HBEGF, MS4A7, HCK, CCR2, EIF1AY, CH25H, SCML1, GZMB

Column: DataSheet_1.docx-6-Gene_ID
Genes (368): DPYSL3, SPECC1L, RGMA, MIMS1, PARP9, TMEM181, PIK3R2, H4C3, BUD31, RGS16, CDH11, RFTN2, DCP1A, PHLDB1, PDE7B, CCN2, AKAP17A, FASTKD5, GOLGA3, SPTY2D1, ARL14EP, GPX8, USPL1, COBLL1, GADD45B, EGR2, PDGFC, PAPPA, KLF2, HERPUD1, ANKRD10, SNIP1, AUTS2, NTRK1, MCL1, PDXK, TNS3, BCAT1, LMCD1, MOAP1, COL3A1, JUN, INSIG1, SOD2, MED30, ATF3, PTGS2, PXDN, NGDN, DNAJA1, SUPV3L1, ATG101, MAGED1, CEBPG, OSGIN1, ANGPTL4, POTEF, COL11A1, AP3B1, PSMD14, KHDC4, ZNF622, H2AC18, CCN1, SPRED1, ULBP1, DNAH12, JAZF1, HMGB2, ARIH1, TRIB1, PSMC4, CSNK1G2, IMP3, TTC3, FIBIN, SBSPON, COL5A2, GOT1, NSMCE4A, UPP1, NIBAN2, SERPINC1, CCNL1, GDF15, CCL2, MXRA5, CPA4, KLHL9, YWHAB, RAPH1, DDIT3, CENPB, HSPD1, CD14, FNBP4, TMT1A, SLC3A2, XYLT2, SLC7A5, DUSP6, FZD9, DIO2, VCAM1, EEF2K, PPP1R3C, RGL1, ACTA2, CLK1, SLC40A1, MACROH2A2, HSPB8, NKX3-1, MALSU1, GLA, GCLM, SLC2A3, SULF1, C1orf52, HSPH1, TRIB3, PSMA3, CREB3L2, EAF1, RBM14, MRPS6, TDG, IQCN, PDPN, PRUNE2, ATOSA, MED31, TMEM43, MAP1LC3B, HSPA6, AHSA1, RRP8, FAT1, TXNL1, CCND2, HMGCS1, NTN4, KLHL21, CDK5R1, SNAI2, FBXO32, RRAGA, LOXL4, ACAT2, CDK7, DEDD2, RRAGC, DUSP1, KLF9, FLNC, POM121C, DPYSL2, DNAJA4, ZMIZ1, DDIT4, PLIN3, C8orf76, GADD45A, AP1M1, FKBP4, HPS6, LDHA, SERTAD1, EIF2AK3, ZNHIT6, TUFT1, CEBPD, THBS1, SLC26A4, ARHGAP21, STK39, PARP1, LRIG1, CCDC59, BEX2, MXD4, GEM, DNAJB9, BAG3, H1-0, HSPA4, KLF4, IER5, DUSP2, TRAM2, ATP6V0B, DHDH, HOXD1, HSP90AB1, CWC25, DUSP5, DNAJC3, FOSB, ZFP36, VPS37B, NREP, PDHB, UGP2, MXD1, DNAJB1, ANKRD1, RSRC2, AHNAK, EGR1, SERPINE1, MSX1, LSMEM1, CEMIP, SELENOK, GMDS, ERLEC1, UAP1, TCP1, H2AC19, PRRX1, ZHX3, FAM43A, HSPA14, SYNC, RTL8C, IFIT1, GPSM1, SHROOM3, TBC1D15, HSPA8, PITX1, CHORDC1, CACYBP, ANGPTL2, UCHL1, PPP1R15A, CDK6, CGNL1, PARP4, FSCN1, ELL2, STIP1, GLTP, ARPC5, CTDSP2, NR4A2, STX3, ARMCX2, SQLE, ZBTB43, MYC, CPNE3, ALB, NFIX, TAF13, RIT1, DAB2, MAGOH, NNMT, NELFE, ADAMTS1, IGFBP5, NXF1, CHST15, HSPA1B, GREM1, RRAD, GAS1, BRF2, SMAD6, MX1, RGS2, MAP3K8, MARCKS, FAM53C, STAT1, C9orf152, SLU7, CSRNP1, ZBED5, SYNCRIP, COL12A1, PDK4, CFAP20, TAC1, ACTB, LPP, ATP6V0D1, RRAS, MKNK2, STAT2, THBS2, RXRA, HSPE1, RCAN2, GALK1, RLF, PLPP3, OSER1, PDGFRA, LPAR1, CBX4, PAFAH1B1, FADD, GADD45G, USP36, GLS, PPIC, CCDC6, FOS, SLC16A3, SEPHS2, DHRS3, RIOK3, BHLHE40, TSPYL1, HELZ2, MCM6, PAQR4, HMOX1, AK1, MSMO1, BRD2, PALLD, HSPA5, EFR3A, ISM1, TOP2A, DCAF7, AKIRIN2, PEX11B, H2AC20, SSR1, NDN, BTG1, SH3PXD2A, MPHOSPH10, CYP1B1, MALL, SRXN1, CXXC5, UTP11, SCD, H4C8, TEX10, LDLR, TGFBR2, FNDC3B, SGK1, COL1A2, IER3, MT1G, COL1A1, FZD8, HNRNPDL, FBXO30, HSPA1A, PRSS23, MYLIP, ADAMTS5, BSDC1, DNMT1, RPS7, HBEGF, RND3, HES4, GCM1, ZFAND2A
